Paper: PMC9082578
Gene lists read by software from the paper's tables and supplementary files (Rummagene). Names were converted to human gene symbols, whatever the organism studied; row order is not kept.

Column: v1.xml-Table_2-Patientno
Genes (11): ATP5PF F10 F11 F12 F2 F3 F5 F7 F8 F9 PSMD1
